Source: Rummagene, which extracts columns of genes from supplementary tables. Genes are given as human symbols even where the study used another organism, and not in the table's order.

Genes (6): C2 C7 C4A C6 C3 C5
Column: NIHMS1877534-supplement-1.docx-0-Unnamed_0
Caption: nanopore readout target (Fig. 1b–c; details for charge and solubility analyses are presented in **SI methods**)

Paper: PMC10081497
